Paper: PMC11829889
Gene lists read by software from the paper's tables and supplementary files (Rummagene). Names were converted to human gene symbols, whatever the organism studied; row order is not kept.

Column: 12672_2025_Article_1875.nxml-Table_1-Gene
Genes (10): ACTB, DSTN, FLNA, MYH10, MYL6, NCKAP1, RPN1, SLC3A2, SLC7A11, TLN1
